Source: Rummagene, which extracts columns of genes from supplementary tables. Genes are given as human symbols even where the study used another organism, and not in the table's order.

Genes (9): SRSF1, ELAVL1, FMR1, DDX4, SNRNP70, LSM4, FUS, CAPRIN1, ADAR
Column: biomolecules-10-01310.nxml--RNP
Caption: consequences of selected and representative PTMs on mRNP remodeling, which are also summarized in **Table 1**  mRNP remodeling processes by post-translational modification of RBPsDDX4hnRNPA2FUSphosphorylationLSM4ELAVL1U1-70K(SNRNP70)Hpr1ADAR1FMRPCAPRIN1TDP-43 (TARDBP)TTPSRSF1

Paper: PMC7565591
